Source: Rummagene, which extracts columns of genes from supplementary tables. Genes are given as human symbols even where the study used another organism, and not in the table's order.

Genes (137): ACSL1 ADH5 AHCY AIFM1 AK3 AKR1C3 ANKFY1 ANP32E ANXA1 ANXA5 AP2A2 ARL8A ASNS ATG3 ATP6V1A ATP6V1G1 ATP6V1H BCAT1 C11orf68 CAP1 CCDC22 CD109 CDH11 CFDP1 CHD4 CHMP7 CORO1B CPPED1 CREG1 CRKL CSTB CTTN CUL1 CUTA CXCL12 CYFIP1 DAG1 DDB1 DLD DNAJB4 DR1 EIF4B EIF4G2 ENDOD1 ENO1 ERLIN2 ERO1A EZR FABP5 FBLN2 FLOT2 FSCN1 FTH1 FTL FXR1 G6PD GBA1 GFUS GNAI3 GNB4 GNPDA2 GNS GSTM2 GSTM3 HMGN2 HNRNPL HPRT1 HSD17B4 HSPA1A HSPE1-MOB4 IARS2 ITGA2 LARS1 LRPAP1 LUC7L3 LZTFL1 MAN2B1 MAP4 MFF MMP14 MRC2 MRI1 MSN MTX2 NCDN NDUFA6 NDUFB1 NDUFS7 NOP58 NQO1 PAIP1 PARP1 PCK2 PDLIM4 PFKP PLXNB2 PPP1CA PRDX3 PRPF8 PSMB7 PTPN11 PTPN12 PURB RCC1 RCN1 REXO2 RPA2 RPS12 RPS24 RPS25 RRS1 S100A13 SEC13 SELENBP1 SERPINB8 SF3A3 SLC2A1 SLK SPART SQOR SRSF9 STAT3 STOML2 STXBP3 SUB1 TAGLN2 TGM2 TIMP1 TOP1 TRADD TUBB6 VPS13C VPS29 WLS XPO7 YWHAB YWHAE
Column: pnas.2101931118.sd01.xlsx-sig_pheno-Gene_mames; pnas.2101931118.sd01.xlsx-sig_pheno-short_names

Paper: PMC8346860
